Paper: PMC2901906
Gene lists read by software from the paper's tables and supplementary files (Rummagene). Names were converted to human gene symbols, whatever the organism studied; row order is not kept.

Column: v1.xml-Table_1-Gene
Genes (10): MTHFR, SLC6A4, CYP3A5, CYP3A4, XRCC1, UGT1A1, DPYD, TPMT, CYP2C19, TYMS
